Gene lists read by software from the paper's tables and supplementary files (Rummagene). Names were converted to human gene symbols, whatever the organism studied; row order is not kept.

Genes (9): AMELY, EIF1AY, NLGN4Y, SRY, TBL1Y, TMSB4Y, USP9Y, UTY, ZFY
Column: 12864_2018_5164_MOESM16_ESM.docx-0-Gene; 12864_2018_5164_MOESM23_ESM.docx-0-Gene; 12864_2018_5164_MOESM8_ESM.docx-0-Name
Caption: inversions and duplications in the GorY-Clean contigs than in the GorY scaffolds (Additional file **16**)  The number of duplication or inversion events that were observed on contigs/scaffolds when aligned to human X-degenerate genes. (DOCX 26 kb)

Paper: PMC6218980
